Source: Rummagene, which extracts columns of genes from supplementary tables. Genes are given as human symbols even where the study used another organism, and not in the table's order.

Genes (5): ABCG2, MMP7, MYC, TP53, VEGFA
Column: 41598_2025_Article_14435.nxml-Table_2-Gene

Paper: PMC12365257
